Gene lists read by software from the paper's tables and supplementary files (Rummagene). Names were converted to human gene symbols, whatever the organism studied; row order is not kept.

Genes (9): KCNB2 MRPL15 HLA-C CLEC16A FOXC1 ERBB3 COBL CLEC2D PTPN22
Column: v1.xml-Table_3-Gene

Genes (10): ADAM29 TRIM40 PRKAB2 NEK6 KITLG ULK4 DHRS2 PTPRT PKHD1 CCL24
Column: v1.xml-Table_4-Gene

Genes (10): ACAD10 CCL24 TXLNB CUX2 PTPRT ULK4 ADAM29 DHRS2 SCAI PRKAB2
Column: v1.xml-Table_4-Gene_1

Paper: PMC3226821
